Paper: PMC10668478
Source: Rummagene, which extracts columns of genes from supplementary tables. Genes are given as human symbols even where the study used another organism, and not in the table's order.

Column: 12944_2023_Article_1973.nxml--Proteins
Caption: LDLRα, IL-4, IL-1β, and TNF were all ≤ -6.0 kcal/mol, as indicated in Table **2**  Intermolecular interactions between bergenin and FASN, SREBF1, HMGCRα, LPL, LDLRα, RORα, IL-4, IL-1β, and TNFFASNSREBF1HMGCRαLPLLDLRαRORαIL-4IL-1βTNF
Genes (5): FASN IL4 LPL SREBF1 TNF
